Source: Rummagene, which extracts columns of genes from supplementary tables. Genes are given as human symbols even where the study used another organism, and not in the table's order.

Genes (29): GLRX, PTPN2, ITGAX, ERP29, SETD1A, HECTD4, CKS1B, NBEAL2, TUFM, ITGAM, FBRS, SRCAP, AKAP11, DPM3, JTB, SH2B3, HIPK1, VPS29, LDLRAD4, DENND4B, ALDH2, ASNSD1, ITGAL, BCL7C, PSMG2, ATXN2L, PPM1J, HAX1, CHRNB2
Column: main.nxml-Table_1-Putative_gene_target

Genes (6): CKS1B, HIPK1, AKAP11, PTPN2, VPS29, GLRX
Column: main.nxml-Table_2-Putative_gene_target

Genes (10): RSBN1, HIPK1, OLFML3, DCLRE1B, PHTF1, MAGI3, PTPN22, SYT6, AP4B1, BCL2L15
Column: main.nxml-Table_3-Gene; mmc3.pdf-2-Table_3

Genes (254): HBS1L, THBS3, ZNF689, ZNF747, RNMT, LZTFL1, HAX1, MTX1, BCL2L15, LNPEP, EFNA3, LCT, UBAP2L, RSBN1, ZNF48, C1orf174, ERP29, CDIPT, CXCR6, HIRIP3, FBRS, ARMC5, TUFM, MAGI3, HNMT, PHKG2, HIPK1, ZNF646, CUX2, CCDC63, ZNF267, FLAD1, TMEM265, VWA8, MIMS1, TASOR2, TBPL1, OSGEPL1, RTP3, RBM17, FUS, KCNN3, IL6R, PPP4C, RHOBTB3, SPIRE1, R3HDM1, GIT2, ACAD10, BCLAF1, ERAP1, KAT8, ZNF768, GLRX, RAB3GAP1, NBEAL2, MTFR2, ZBTB7B, SYT6, PYDC1, STX1B, PTPN22, SEPTIN1, TBX6, PCSK1, CREB3L4, ZNF764, PFKFB3, ALDH8A1, ORAI3, TBC1D10B, RAB13, CCR2, GATAD2B, MAPK3, ITGAD, SEH1L, GDPD3, UBE2Q1, C16orf54, ERAP2, LIX1, CFAP119, NAB1, NEMP2, AQP10, FOXP1, MCM6, ZNF688, PTPN2, LRRC2, SEPHS2, RNF40, CTF1, TMEM116, FAM240A, SETD1A, FAM216B, TMIE, INPP1, ATP2A1, SLC50A1, SLC39A1, VKORC1, GALNT16, CXCR4, PPTC7, ELL2, ATXN2L, AFG3L2, DGKH, CEP192, PRKCQ, NABP1, RIOK2, HECTD4, LIMD1, CD2BP2, SCAP, ARSK, UBXN4, CHD1, CAST, PSMG2, TRIM72, DENND4B, RPS27, GDI2, PHTF1, GPR150, TNFSF11, CCRL2, MAZ, DCTPP1, LDLRAD4, AKAP11, ALDH2, FBH1, MYO1B, NPIPB13, CCDC12, TPM3, ATXN2, FBXL19, YPEL3, IL15RA, INO80E, CCR1, TAOK2, PTH1R, CHTOP, SPOPL, DPM3, LTF, STX4, MYL2, ALS2CL, PRSS8, RFESD, ADAR, NUP210L, SH2B1, CKS1B, PHETA1, GLS, SHE, AP4B1, RABEP2, GPN3, CCR5, DCAF5, PYCARD, TCTN1, SULT1A3, RGMB, S100A13, HIBCH, VPS29, SLC6A20, BOLA2B, ZNF771, BCKDK, BRAP, FYCO1, PRELID3A, EPSTI1, CHRNB2, MAPKAPK5, ZFYVE26, STAT1, PRR14, MYL3, ACTN1, CEP76, IL2RA, DCLRE1B, JTB, ASNSD1, TUBB6, STAT4, CFAP141, MAP7, ATP8B2, RAD51B, MYL11, TRAFD1, SLX1A, ITGAL, HSD3B7, AHI1, CCR3, EXD2, BCL7C, PRSS53, CRTC2, PRSS36, CCNT2, PRSS50, ANKRD16, MFSD6, ZFP36L1, PDE7B, SHC1, HCN3, SRCAP, XCR1, CLK2, MYB, CORO1A, SKIC3, ALDOA, ZRANB3, TDRD10, LTAP1, AJAP1, ZNF785, FAM216A, ITGAM, ITGAX, ASB13, TLCD3B, AKAP19, CRIPTO, ZNF629, ZNF668, CCR9, OLFML3, MSTN, S100A2, DARS1, SACM1L, NAA25, COX6A2, SH2B3
Column: mmc2.xlsx-Sheet1-Unnamed_1

Paper: PMC11994403
